Source: Rummagene, which extracts columns of genes from supplementary tables. Genes are given as human symbols even where the study used another organism, and not in the table's order.

Genes (5): BAG6 C6orf47 CLIC1 GPANK1 PRB3
Column: JOS-12-73.nxml-Table_1-Group; JOS-12-73.nxml-Table_4-Group

Paper: PMC10793850
